Gene lists read by software from the paper's tables and supplementary files (Rummagene). Names were converted to human gene symbols, whatever the organism studied; row order is not kept.

Genes (6): AKT1, TGFBR1, GDF2, TGFA, ERBB2, AREG
Column: 41598_2022_Article_25758.pdf-0-Unnamed_7

Genes (60): MITF, TWIST1, PTX3, CSF2, RARB, MED1, THRB, NR1I3, TP73, ALDH3A2, IL6, NR4A2, MRTFB, NUPR1, TGFA, NFE2L2, KRT17, GNA12, SIRT1, PTEN, TWIST2, AREG, FOXO1, CBX7, ERBB2, CASR, EPAS1, CNTF, RIGI, CD38, PTGER2, ELAVL1, LCN2, DMD, PLIN5, FOXM1, NRF1, NR4A3, KRAS, AHR, PPARGC1A, NEDD9, CDKN1A, GDF2, MAFF, MYBL2, TGFBR1, WNT5A, AKT1, SYVN1, CD24, PML, DUSP1, VDR, TLR9, ARNT, CBX5, LIN9, DNMT3B, RABL6
Column: 41598_2022_25758_MOESM3_ESM.xlsx-Sheet1-Supplementary_table_2_Predicted_upstream_regulators_responsivle_for_gene_expression_changes
Caption: used an in vitro contraction system that mimics muscle contraction by applying EPS for **2**  Supplementary Table 2

Paper: PMC9731977
